Source: Rummagene, which extracts columns of genes from supplementary tables. Genes are given as human symbols even where the study used another organism, and not in the table's order.

Genes (1155): AADAC, AADACL2, ABCA12, ABCC11, ABCC12, ABCC2, ABCC6, ABCC8, ABTB3, ACADL, ACAN, ACE2, ACER1, ACKR2, ACOT6, ACOX2, ACR, ACSBG1, ACSL6, ACSM1, ACTA1, ACTBL2, ACTL8, ACTN2, ADAD2, ADAM23, ADAM29, ADAMTS15, ADAMTS16, ADAMTSL5, ADCY8, ADCYAP1, ADGRA1, ADGRF4, ADGRG7, ADH1C, ADM, ADRA1D, ADRA2C, AFP, AGR3, AGXT, AKR1B10, AKR1B15, AKR1D1, AKR7A3, ALCAM, ALDH3A1, ALDH3B2, ALKAL2, ALOX15, ALOX15B, ALPP, AMBP, AMTN, ANGPT1, ANGPTL7, ANK1, ANKRD1, ANKRD2, ANKRD30A, ANKRD30B, ANKS4B, ANO4, ANXA10, APOF, AQP10, AQP6, AQP7, AR, ARHGAP40, ARHGDIG, ARL4D, ARSF, ASCL1, ASCL2, ASCL4, ASIC2, ASIC5, ASPNAT, ATP13A4, ATP1A4, ATP4B, ATP6V0D2, ATP8A2, AWAT2, AZGP1, AZU1, B3GAT2, B3GNT7, B4GALNT2, BARX1, BATF, BCAS1, BCHE, BDKRB1, BEST3, BFSP2, BHMT2, BMERB1, BMP6, BOLL, BPI, BPIFB2, BPIFC, BTNL8, C10orf90, C11orf87, C16orf89, C19orf81, C1GALT1C1L, C1QL2, C1QTNF2, C1QTNF3, C20orf141, C2CD4A, C2CD4B, C4B, C4BPB, C4orf50, C4orf51, C5orf46, C6orf15, C7, C9orf152, CA12, CA3, CA4, CA6, CA9, CALML3, CAMK2B, CAMK2N2, CAMP, CAPN13, CAPN6, CAPN9, CAPNS2, CAPSL, CARD18, CASP14, CCDC177, CCDC60, CCDC68, CCKBR, CCL11, CCNA1, CCNI2, CCNO, CD19, CD207, CD8B2, CDC20B, CDH10, CDH12, CDH15, CDH17, CDH19, CDHR4, CDK5R2, CDK6, CDSN, CEACAM5, CEACAM7, CERS3, CES3, CFAP107, CFAP184, CFAP45, CFAP65, CFAP74, CFAP77, CFAP90, CFAP99, CFD, CHAD, CHD5, CHGB, CHRM3, CHRNA2, CHRNA4, CHRNA9, CHST1, CHST6, CHST8, CHST9, CIB3, CIB4, CIBAR2, CIMAP1C, CIMAP1D, CIROZ, CKMT1B, CLCA2, CLCNKB, CLDN6, CLEC3A, CLEC3B, CLEC4F, CLEC4G, CLIP4, CLMB, CLVS1, CMBL, CMTM5, CNGA2, CNGA3, CNMD, CNTN1, CNTN6, CNTNAP2, CNTNAP3B, CNTNAP4, COL11A2, COL19A1, COL20A1, COL21A1, COL23A1, COL25A1, COL28A1, COL2A1, COL4A6, COL9A1, COL9A2, COL9A3, CORO6, COX7B2, COXFA4L2, CPA5, CPA6, CPB2, CPLX2, CPNE4, CPSF4L, CRAT, CRCT1, CREB3L1, CREG2, CRISP3, CRISPLD1, CRLF1, CRNN, CROCC2, CROT, CRYAB, CRYBA2, CRYM, CSAG1, CSF3, CSMD3, CSN3, CST2, CST4, CST6, CSTA, CTAGE9, CTSE, CUX2, CXCL17, CXCL5, CXCR1, CYP19A1, CYP27C1, CYP2B6, CYP2F1, CYP4A22, CYP4B1, CYP4F11, CYP4F2, CYP4F22, CYP4F3, CYP4F8, CYP4Z1, CYP8B1, CYSRT1, DACH1, DBH, DCAF4L2, DCD, DDC, DDX25, DEFB126, DEGS2, DHRS2, DHRS9, DIO1, DIO3, DISP2, DISP3, DLGAP1, DLX1, DMBX1, DMRTC2, DNAAF3, DNAAF6, DNAH17, DNASE2B, DNER, DOK5, DOK7, DPEP1, DPP6, DQX1, DRD1, DSG3, DUSP26, EAF2, ECI2, ECRG4, EDAR, EDDM3B, EDN2, EDN3, EEF1A2, EFCC1, EGLN3, ELF5, ELFN2, ENPP6, ENTPD8, EPGN, EPHA7, EPHX3, EPPIN, ERBB4, ESPNL, EXTL1, EZHIP, F7, FA2H, FABP1, FABP6, FAIM2, FAM107A, FAM133A, FAM162B, FAM178B, FAM234B, FAM25A, FAM3B, FAM81B, FATE1, FBLN5, FBN3, FCER2, FCN2, FCRL2, FDCSP, FEZ1, FGA, FGB, FGF2, FGF21, FGF22, FGF9, FGFBP2, FGFR2, FGG, FGL1, FIBCD1, FIGLA, FMO2, FMR1NB, FNDC1, FNDC7, FOLH1, FOXA1, FOXC1, FOXC2, FOXD3, FOXI3, FOXL1, FOXL2, FOXN4, FRAS1, FREM2, FRMD7, FRMPD2, FSIP1, FTMT, FYB2, FZD7, FZD9, G6PD, GABRG3, GABRP, GABRQ, GAD1, GADD45G, GAL3ST3, GALNT13, GALNT17, GALR1, GAP43, GAS2, GAS2L2, GATA2, GATA3, GATA4, GATA5, GBP6, GBX2, GCM1, GCNT3, GCOM1, GDF15, GDF6, GDPD2, GFAP, GFRA3, GGT1, GJB1, GJD4, GLB1L3, GLDN, GLP1R, GLRA3, GLYATL1, GLYATL2, GNA14, GNG13, GNMT, GP2, GPAT3, GPC4, GPIHBP1, GPR160, GPR17, GPR55, GPR6, GPR83, GPR87, GPR88, GPRC5C, GPX2, GRIA1, GRIA2, GRIK3, GRIK4, GRIN2A, GRIN2D, GRM4, GRM8, GRPR, GSC, GSDMA, GSTM5, HABP2, HAND2, HAO1, HAO2, HAPLN1, HAS3, HCN2, HCN4, HDC, HEPHL1, HES5, HGD, HGF, HIF3A, HKDC1, HMGCLL1, HMGCS2, HMHB1, HMX1, HNF1B, HOXA10, HOXA11, HOXA13, HOXA9, HOXB1, HOXB2, HOXB5, HOXB6, HOXB8, HOXD10, HOXD11, HOXD9, HP, HPD, HPGD, HPX, HRC, HS3ST2, HS6ST3, HSD3B1, HSPB1, HSPB2, HSPB8, HTN1, HTR1E, HTR2C, HTR7, ID4, IDO1, IGDCC3, IGFBP6, IGFN1, IGLL1, IGLL5, IGSF21, IGSF22, IL12RB2, IL17B, IL17REL, IL1RAPL2, IL20, IL20RA, IL26, IL31RA, IL33R, IL37, IL5RA, INKA1, INMT, IRGM, IRX1, ISL2, ISM1, ISX, ITGA10, ITGA3, ITGA9, ITGB8, ITIH6, ITM2A, ITPR2, IVL, IYD, IZUMO1R, JAKMIP1, JCHAIN, JPH3, JSRP1, KCNAB1, KCNC2, KCNE4, KCNJ15, KCNJ16, KCNJ3, KCNK2, KCNK3, KCNK5, KCNQ2, KCNT2, KCTD14, KIAA0319, KIAA1549L, KIR2DL1, KLF14, KLHDC7A, KLHL30, KLHL34, KLK10, KLK11, KLK14, KLK2, KLRF1, KNDC1, KPRP, KRT1, KRT13, KRT20, KRT23, KRT3, KRT33B, KRT40, KRT5, KRT6A, KRT6C, KRT73, KRT75, KRT78, KRT85, KRTAP2-3, KYNU, LAMA1, LBP, LCE1C, LCTL, LDHD, LDLRAD1, LEFTY2, LEMD1, LFNG, LGALS12, LGALS7, LGALS9B, LGALS9C, LGR5, LHFPL7, LHX1, LHX5, LIF, LIN28A, LIPF, LIX1, LKAAEAR1, LMTK3, LOXL4, LRFN2, LRIT2, LRRC26, LRRC31, LRRC74A, LRRN4, LRTM2, LY6D, LY6H, LYPD4, LYPD8, LYZL2, LYZL4, MAB21L3, MAB21L4, MAG, MAGEA1, MAGEA11, MAGEA12, MAGEB1, MAGEB2, MAGEB4, MAGEC1, MAGEC2, MAJIN, MALRD1, MAML2, MAOA, MAP2, MAPT, MARCHF11, MAT1A, MATN4, MCEMP1, MEI4, MELTF, MEPE, MFGE8, MFSD6L, MGAM2, MGAT4C, MGAT5B, MIA, MLC1, MLIP, MLPH, MMP10, MMP28, MMP7, MOGAT2, MPV17L, MRGPRE, MS4A8, MSMB, MSX2, MTTP, MUC13, MUC16, MUC19, MUC2, MUC21, MUC5AC, MUC6, MUCL1, MYH7, MYLK3, MYO18B, MYOM2, MYOZ1, MYPN, MZB1, NAA11, NALCN, NAT1, NAT2, NCAM1, NCAN, NCBP2L, NCMAP, NDNF, NDRG2, NDST3, NEUROG2, NGFR, NKAIN1, NKX3-2, NLRP9, NOL4, NOS1, NOSTRIN, NOTO, NOTUM, NPBWR1, NPC1L1, NPPC, NPR3, NPTX1, NPTX2, NQO1, NR1I2, NRGN, NRK, NSG2, NT5DC4, NTRK1, NTRK3, NXPH1, NXPH4, ODAM, OLAH, OLFM1, OLFML3, OPN4, OR2H2, OR56A3, ORM1, OSGIN1, OSR1, OTOGL, OTOR, OVCH2, OXGR1, P2RX1, P2RX6, PADI1, PADI3, PADI4, PAEP, PAGE1, PAH, PAK3, PALM2AKAP2, PALM3, PAPSS1, PAX1, PAX2, PAX3, PAX6, PAX9, PCARE, PCBP3, PCDH11X, PCDHB3, PCDHGB3, PCDHGB4, PCDHGC4, PCSK1, PCSK2, PDE1C, PDIA2, PDZD4, PEX11A, PGC, PGF, PGLYRP2, PHF24, PHGR1, PI15, PI3, PIP, PIRT, PKIB, PLA2G2C, PLA2G2F, PLA2G4D, PLA2G4E, PLA2G4F, PLAAT2, PLAAT4, PLAC1, PLCXD2, PLCXD3, PLEKHD1, PLEKHG7, PLIN5, PLK5, PLP1, PMP2, PNLIPRP3, PNMA3, PNMT, PNOC, POLR2F, POPDC1, POU2AF2, POU3F1, POU3F3, PPARG, PPARGC1A, PPP1R1A, PPP4R3C, PPP4R4, PRAP1, PRB1, PRB4, PRDM16, PRELP, PRH1, PRKCA, PRND, PROKR1, PROKR2, PROM1, PRR15, PRR20G, PRR27, PRRT4, PRSS12, PRSS21, PRSS55, PRTN3, PSCA, PTH2R, PTHLH, PTPRH, PTPRT, PTPRZ1, PTX3, PWWP3B, QPCT, R3HDML, RAB26, RAB3B, RAD21L1, RAET1E, RANBP3L, RAPGEFL1, RAPSN, RASGEF1C, RDH16, RDH8, REEP1, REEP6, REG1A, REN, RET, RFLNA, RFPL4B, RGPD2, RGR, RGS7BP, RGS9, RHBDL3, RHEX, RIC3, RIIAD1, RIMBP2, RIN1, RLBP1, RNASE13, RND1, RNF103-CHMP3, RNF150, ROPN1B, RRAD, RTBDN, RTL1, RTL9, RXFP4, RXRG, RYR3, S100A1, S100A12, S100A7, S100A7A, S100A8, S100A9, S100B, S1PR5, SAGE1, SAMD11, SBSN, SCAND3, SCG2, SCG3, SCGB2B2, SCGB3A2, SCN3A, SCN3B, SCN7A, SCNN1B, SCRG1, SCUBE3, SDR9C7, SEMA3D, SEPTIN12, SERHL2, SERPINA10, SERPINA11, SERPINA3, SERPINA5, SERPINB10, SERPINB13, SERPINB2, SERPINB3, SERPINB4, SERPINB7, SERPIND1, SEZ6L, SFN, SFRP1, SFRP5, SFTPA2, SFTPC, SGCA, SHC4, SHISA3, SHISA6, SHISAL1, SIDT1, SIGLEC15, SLC12A5, SLC13A5, SLC14A2, SLC17A8, SLC1A2, SLC22A1, SLC23A1, SLC25A18, SLC26A2, SLC26A3, SLC26A4, SLC30A2, SLC30A8, SLC34A1, SLC35F3, SLC35F4, SLC38A11, SLC38A8, SLC40A1, SLC44A4, SLC44A5, SLC45A2, SLC49A3, SLC4A8, SLC5A12, SLC5A5, SLC5A7, SLC60A1, SLC6A14, SLC6A20, SLC6A3, SLC7A13, SLC7A2, SLC7A3, SLC7A8, SLC8A2, SLITRK1, SLN, SLURP1, SMIM31, SMPD3, SMR3A, SMR3B, SMYD1, SNCB, SNCG, SNORC, SOHLH1, SORCS1, SOSTDC1, SOX2, SOX21, SOX5, SOX6, SOX8, SP6, SPAAR, SPAG4, SPANXB1, SPATA3, SPATA31F1, SPDEF, SPHKAP, SPIB, SPINK5, SPINK8, SPMAP2L, SPMIP2, SPRR1B, SPRR2A, SPRR4, SRARP, SRD5A2, SRRM3, SST, SSTR1, SSTR5, SSUH2, SSX1, ST6GALNAC1, ST8SIA1, STAC2, STMND1, STOML3, STON2, STPG4, STXBP6, SULT1A2, SULT1C2, SULT1C3, SULT1C4, SULT1E1, SULT2B1, SVOP, SYNM, SYT17, SYT4, SYT5, SYT6, SYT8, SYTL5, TACR3, TAFA3, TAS2R5, TBATA, TBR1, TBX4, TCERG1L, TCF15, TCHHL1, TCP11, TDO2, TDRD12, TDRD9, TEKT1, TENT5C, TERB2, TEX101, TEX55, TFAP2B, TFCP2L1, TFDP3, TFF1, TFF3, TGFBI, TGM3, TGM4, TH, THRSP, TIMP4, TLL2, TLX2, TM4SF19, TM7SF2, TMC5, TMEM132E, TMEM179, TMEM210, TMEM213, TMEM238L, TMEM270, TMEM40, TMEM45B, TMEM63C, TMEM72, TMEM86A, TMEM92, TMPRSS11A, TMPRSS11E, TMPRSS3, TMPRSS4, TMPRSS5, TNFRSF11B, TNFRSF17, TNFSF9, TNNC1, TNNI2, TNNI3, TP53AIP1, TP63, TPBGL, TPO, TPPP2, TPPP3, TPRG1, TRHDE, TRIM10, TRIM2, TRIM54, TRIM55, TRIM63, TRPM8, TRPV4, TSHR, TSPAN1, TSPAN12, TSPAN8, TSPEAR, TTC29, TTC36, TTC6, TTLL2, TTYH1, TUNAR, UBD, UBXN10, UCN, UGT1A6, UGT1A7, UGT2B10, UGT2B11, UGT2B15, UGT2B17, UGT2B28, UGT2B4, UGT8, UNC5A, UNC80, UPK1A, UPK3A, VAV3, VCX, VCX3A, VEPH1, VGLL1, VIL1, VSTM2A, VSTM2L, VSX2, VTCN1, VWDE, WFDC1, WFDC12, WFDC5, WFDC6, WIF1, WNT3A, WNT7A, WSCD1, WT1, WWP2, XAGE2, XIRP2, XKR4, XKR5, XYLT1, ZBED2, ZBTB16, ZBTB20, ZG16, ZMYND10, ZNF177, ZNF334, ZNF469, ZNF521, ZNF534, ZNF560, ZNF676, ZNF679, ZNF729, ZP1, ZP2, ZP4
Column: 41598_2024_51947_MOESM4_ESM.xlsx-TNBC_TCGA_quartiles_DGE-Unnamed_1

Genes (606): AADAC, ABCA12, ABCA13, ABCC11, ABCC12, ACAN, ACER1, ACOX2, ACSBG1, ACSL6, ACTBL2, ACTL8, ADAM29, ADAMTSL3, ADAMTSL5, ADCY2, ADCY8, ADCYAP1, ADGRF4, ADGRG2, ADGRL3, ADM, ADTRP, AFP, AGR2, AKR1B10, AKR1B15, ALDH3B2, ALKAL2, ALOX15, ALPP, ALX4, ANGPTL7, ANKRD1, ANKRD30A, ANKRD30B, ANKRD35, ANO4, AQP6, ARL4D, ASZ1, ATP1A4, AWAT2, AZU1, B4GALNT2, BAMBI, BANF2, BARHL2, BCO1, BHMT, BMP3, BOLL, BPIFB2, BPIFC, BTNL3, C10orf90, C11orf86, C20orf141, C2CD4A, C3orf70, C4orf51, C6orf15, C8orf74, CA6, CA9, CALML3, CAMKV, CAMP, CAPNS2, CARD18, CASP14, CCDC190, CCDC60, CCNI2, CD70, CDH10, CDH12, CDH15, CDH19, CDH7, CDSN, CEACAM7, CEL, CERS3, CFAP73, CGA, CHGA, CHRM3, CHRNA9, CHRNB2, CHST9, CIB3, CIB4, CIBAR2, CIMAP1A, CLCA2, CLDN10, CLDN16, CLDN6, CLEC18C, CLEC4M, CMTM5, CNGA2, CNMD, CNTN5, CNTNAP2, CNTNAP4, COL11A2, COL19A1, COL23A1, COL26A1, COL2A1, COL4A6, COL6A5, COL9A1, COL9A2, COL9A3, CPA4, CPA6, CPB1, CRCT1, CRISP3, CRISPLD1, CRLF1, CSAG1, CSMD3, CST6, CSTA, CUX2, CXCL17, CYP2B6, CYP2F1, CYP4B1, CYP4F11, CYP4F2, CYP4F22, CYP4F8, CYP4Z1, CYP8B1, DAB1, DBH, DCAF4L2, DCD, DDX25, DEFB1, DEFB126, DHRS2, DHRS9, DIO1, DIRAS3, DISP3, DLGAP1, DLK1, DMBX1, DMRT2, DMRTC2, DNER, DPEP1, DSG3, ECEL1, ECRG4, EDAR, EDDM3A, EDN2, EDN3, EGLN3, ELN, ENDOU, ENPP3, ENTPD8, EPGN, EPHA7, EPPIN, ERICH3, ERVV-1, ESRRG, EXTL1, EYA1, EYA4, EZHIP, F2, FABP1, FAM107A, FAM135B, FAM163B, FAM178B, FAM81B, FBN3, FCAMR, FCN2, FCRL4, FGA, FGF19, FGF2, FGFBP2, FGG, FNDC7, FOXA3, FOXC2, FOXD3, FOXI1, FTHL17, FTMT, FXYD4, GABRG2, GABRG3, GALNT13, GAS2, GAS2L2, GATA5, GBP6, GCNT3, GDF15, GDPD2, GJD4, GLDN, GLIS1, GLP1R, GPC5, GPR15LG, GPR83, GREB1L, GRIA2, GRIN2B, GSDMA, H3-4, HAND2, HAPLN1, HCAR2, HEPHL1, HGD, HHIPL2, HMGCS2, HOXA11, HOXB5, HOXB8, HP, HS3ST4, HSD17B2, HSPB3, HTN1, HTR1D, HTR2C, ICAM5, IFNG, IGF2, IGLL1, IGLON5, IL17A, IL17F, IL21, IL26, IL33, INKA1, IP6K3, IRS4, IRX1, ITIH6, ITPR2, IYD, KCNA6, KCNH6, KCNJ16, KCNJ3, KCNK3, KCNMB2, KCNQ2, KCNT2, KHDC1L, KIRREL3, KISS1R, KLF17, KLHDC7A, KLHDC8A, KLHL34, KLK1, KLK10, KLK11, KLK14, KLK2, KNDC1, KPRP, KRT1, KRT13, KRT23, KRT31, KRT4, KRT6A, KRT6C, KRT72, KRT75, KRT77, KRT79, KRT81, KRTAP2-3, KRTDAP, LBP, LCE3D, LCN8, LEMD1, LGALS12, LGALS7, LGALS9B, LGR5, LHX3, LHX5, LIPF, LIX1, LMO3, LOXL4, LRFN2, LRRN4, LRTM2, LY6D, LY6L, LYZL2, MAB21L3, MAP2, MAPK4, MATN4, MBOAT1, MEIOB, MELTF, MESP2, MFGE8, MGAM2, MIA, MOGAT2, MSMB, MUC13, MUC16, MUC2, MUC21, MUC6, MUCL1, MYF6, MYO18B, MZB1, NANOGNB, NCAM1, NCAN, NCBP2L, NCCRP1, NCMAP, NDST3, NFE2, NKAIN2, NKX3-2, NOTUM, NPBWR1, NPR3, NPTX2, NR4A1, NTRK3, NUP210L, NXPH1, NYX, ODAM, OLFM3, OLFM4, OR2S2, ORM1, ORM2, OTOR, P2RX2, PADI1, PADI3, PADI4, PAEP, PAGE1, PAH, PAX1, PAX2, PAX7, PAX9, PCARE, PCBP3, PCDH11X, PCDHB3, PCDHGA8, PCDHGB4, PCK1, PCP4L1, PDIA2, PGC, PGF, PGLYRP2, PI3, PIP, PIRT, PKHD1, PKNOX2, PLA2G2C, PLA2G2F, PLA2G4D, PLA2G4E, PLA2G4F, PLIN5, PLK5, PMP2, PNLDC1, PNLIPRP3, PNMA6E, PNPLA5, POLR2F, POU3F1, PPARGC1A, PPP4R4, PRB1, PRB2, PRB4, PRH1, PRKCA, PROKR1, PROKR2, PRR20G, PRSS12, PRSS21, PRTN3, PSORS1C2, PTHLH, PTPRZ1, PTTG2, PTX3, QPCT, RAD21L1, RDH16, REEP6, REG1A, RERGL, RFLNA, RFPL4B, RFX4, RGPD2, RGS7BP, RIC3, RIIAD1, RLBP1, RNASE10, RND1, RNF152, ROPN1B, ROS1, RPRM, RPRML, RRAD, RSPH6A, RTP3, RXFP4, RYR2, RYR3, S100A12, S100A7, S100A7A, S100A8, S100A9, S100B, S100P, SBSN, SCG3, SCGB3A1, SCGB3A2, SCUBE3, SDR9C7, SELENOV, SEMA3D, SERPINA10, SERPINA5, SERPINB10, SERPINB13, SERPINB2, SERPINB3, SERPINB4, SERPINB7, SFRP5, SFTA2, SFTPC, SHC4, SHISAL1, SLAIN1, SLC13A2, SLC13A5, SLC16A8, SLC18A3, SLC1A6, SLC22A31, SLC23A1, SLC26A2, SLC30A8, SLC34A1, SLC35F3, SLC38A8, SLC44A5, SLC5A12, SLC5A5, SLC60A1, SLC6A20, SLC7A13, SLC7A4, SLCO1B3, SLITRK1, SMIM31, SMIM32, SMR3B, SNCAIP, SNCB, SNCG, SNORC, SNTG1, SNX22, SORCS1, SOSTDC1, SOX21, SOX5, SOX6, SOX8, SP6, SP7, SPATA16, SPATA31A1, SPINK5, SPINK8, SPMIP2, SPMIP6, SPRR1A, SPRR1B, SPRR3, SPRR4, SSUH2, SSX1, SULT2B1, SYCP1, SYNM, SYT4, TAC3, TAFA4, TBR1, TCHHL1, TCP11, TDO2, TDRD12, TEX101, TFF3, TGFBI, TGM4, TH, THRSP, TIMP4, TMC5, TMEM100, TMEM212, TMEM213, TMEM238L, TMEM40, TMPRSS11D, TMPRSS11E, TMPRSS4, TMPRSS5, TNFRSF11B, TNFRSF17, TNNC1, TP63, TPPP2, TRHDE, TRIM55, TRIM63, TRPM8, TRPV4, TSPAN1, TTYH1, TUNAR, UGT1A10, UGT1A7, UGT2B11, UGT2B28, UGT3A1, UNC80, UPK1A, UPK2, VAV3, VIL1, WFDC12, WFDC5, WFDC6, WFIKKN2, WIF1, WNK4, WNT10A, WNT7A, WSCD1, WSCD2, WT1, XAGE2, XKR4, XYLT1, ZBED2, ZBTB20, ZG16, ZNF177, ZNF521, ZNF560, ZP1, ZP2, ZP4, ZPBP2, ZPLD1
Column: 41598_2024_51947_MOESM4_ESM.xlsx-Basal-like_TCGA_quartiles_DGE-Unnamed_1

Genes (422): AADAC, ABCA12, ABCC11, ABCC12, ACAN, ACER1, ACOX2, ACSBG1, ACSL6, ACTBL2, ACTL8, ADAM29, ADAMTSL5, ADCY8, ADCYAP1, ADGRF4, ADM, AFP, AKR1B10, AKR1B15, ALDH3B2, ALKAL2, ALOX15, ALPP, ANGPTL7, ANKRD1, ANKRD30A, ANKRD30B, ANO4, AQP6, ARL4D, ATP1A4, AWAT2, AZU1, B4GALNT2, BOLL, BPIFB2, BPIFC, C10orf90, C20orf141, C2CD4A, C4orf51, C6orf15, CA6, CA9, CALML3, CAMP, CAPNS2, CARD18, CASP14, CCDC60, CCNI2, CDH10, CDH12, CDH15, CDH19, CDSN, CEACAM7, CERS3, CHRM3, CHRNA9, CHST9, CIB3, CIB4, CIBAR2, CLCA2, CLDN6, CMTM5, CNGA2, CNMD, CNTNAP2, CNTNAP4, COL11A2, COL19A1, COL23A1, COL2A1, COL4A6, COL9A1, COL9A2, COL9A3, CPA6, CRCT1, CRISP3, CRISPLD1, CRLF1, CSAG1, CSMD3, CST6, CSTA, CUX2, CXCL17, CYP2B6, CYP2F1, CYP4B1, CYP4F11, CYP4F2, CYP4F22, CYP4F8, CYP4Z1, CYP8B1, DBH, DCAF4L2, DCD, DDX25, DEFB126, DHRS2, DHRS9, DIO1, DISP3, DLGAP1, DMBX1, DMRTC2, DNER, DPEP1, DSG3, ECRG4, EDAR, EDN2, EDN3, EGLN3, ENTPD8, EPGN, EPHA7, EPPIN, EXTL1, EZHIP, FABP1, FAM107A, FAM178B, FAM81B, FBN3, FCN2, FGA, FGF2, FGFBP2, FGG, FNDC7, FOXC2, FOXD3, FTMT, GABRG3, GALNT13, GAS2, GAS2L2, GATA5, GBP6, GCNT3, GDF15, GDPD2, GJD4, GLDN, GLP1R, GPR83, GRIA2, GSDMA, HAND2, HAPLN1, HEPHL1, HGD, HMGCS2, HOXA11, HOXB5, HOXB8, HP, HTN1, HTR2C, IGLL1, IL26, INKA1, IRX1, ITIH6, ITPR2, IYD, KCNJ16, KCNJ3, KCNK3, KCNQ2, KCNT2, KLHDC7A, KLHL34, KLK10, KLK11, KLK14, KLK2, KNDC1, KPRP, KRT1, KRT13, KRT23, KRT6A, KRT6C, KRT75, KRTAP2-3, LBP, LEMD1, LGALS12, LGALS7, LGALS7B, LGALS9B, LGR5, LHX5, LIPF, LIX1, LOXL4, LRFN2, LRRN4, LRTM2, LY6D, LYZL2, MAB21L3, MAP2, MATN4, MELTF, MFGE8, MGAM2, MIA, MOGAT2, MSMB, MUC13, MUC16, MUC2, MUC21, MUC6, MUCL1, MYO18B, MZB1, NCAM1, NCAN, NCBP2L, NCMAP, NDST3, NKX3-2, NOTUM, NPR3, NPTX2, NTRK3, NXPH1, ODAM, ORM1, OTOR, PADI1, PADI3, PADI4, PAEP, PAGE1, PAH, PAX1, PAX2, PAX9, PCARE, PCBP3, PCDH11X, PCDHB3, PCDHGB4, PDIA2, PGC, PGF, PGLYRP2, PI3, PIP, PIRT, PLA2G2C, PLA2G2F, PLA2G4D, PLA2G4E, PLA2G4F, PLIN5, PLK5, PMP2, PNLIPRP3, POLR2F, POU3F1, PPARGC1A, PPP4R4, PRB1, PRB4, PRKCA, PROKR1, PROKR2, PRR20G, PRR4, PRSS12, PRSS21, PRTN3, PTHLH, PTPRZ1, PTX3, QPCT, RAD21L1, RDH16, REEP6, REG1A, RFPL4B, RGPD2, RGS7BP, RIC3, RIIAD1, RLBP1, RND1, ROPN1B, RRAD, RXFP4, RYR3, S100A12, S100A7, S100A7A, S100A8, S100A9, S100B, SBSN, SCG3, SCGB3A2, SCUBE3, SDR9C7, SEMA3D, SERPINA10, SERPINA5, SERPINB10, SERPINB13, SERPINB2, SERPINB3, SERPINB4, SERPINB7, SFRP5, SFTPC, SHC4, SHISAL1, SLC13A5, SLC23A1, SLC26A2, SLC30A8, SLC34A1, SLC35F3, SLC38A8, SLC44A5, SLC5A12, SLC5A5, SLC60A1, SLC6A20, SLC7A13, SLITRK1, SMIM31, SMR3B, SNCB, SNCG, SNORC, SORCS1, SOSTDC1, SOX21, SOX5, SOX6, SOX8, SP6, SPINK5, SPINK8, SPMIP2, SPRR1B, SPRR4, SSUH2, SSX1, STYXL2, SULT2B1, SYNM, SYT4, TBR1, TCHHL1, TCP11, TDO2, TDRD12, TEX101, TFF3, TGFBI, TGM4, TH, THRSP, TIMP4, TMC5, TMEM213, TMEM238L, TMEM40, TMPRSS11E, TMPRSS4, TMPRSS5, TNFRSF11B, TNFRSF17, TNNC1, TP63, TPPP2, TRHDE, TRIM55, TRIM63, TRPM8, TRPV4, TSPAN1, TTYH1, TUNAR, UGT1A7, UGT2B11, UGT2B28, UNC80, UPK1A, VAV3, VIL1, WFDC12, WFDC5, WFDC6, WIF1, WNT7A, WSCD1, WT1, XAGE2, XKR4, XYLT1, ZBED2, ZBTB20, ZG16, ZNF177, ZNF521, ZNF560, ZP1, ZP2, ZP4
Column: 41598_2024_51947_MOESM5_ESM.xlsx-Supplementary_Table_4_Venn_428-Unnamed_1

Genes (422): AADAC, ABCA12, ABCC11, ABCC12, ACAN, ACER1, ACOX2, ACSBG1, ACSL6, ACTBL2, ACTL8, ADAM29, ADAMTSL5, ADCY8, ADCYAP1, ADGRF4, ADM, AFP, AKR1B10, AKR1B15, ALDH3B2, ALKAL2, ALOX15, ALPP, ANGPTL7, ANKRD1, ANKRD30A, ANKRD30B, ANO4, AQP6, ARL4D, ATP1A4, AWAT2, AZU1, B4GALNT2, BOLL, BPIFB2, BPIFC, C10orf90, C20orf141, C2CD4A, C4orf51, C6orf15, CA6, CA9, CALML3, CAMP, CAPNS2, CARD18, CASP14, CCDC60, CCNI2, CDH10, CDH12, CDH15, CDH19, CDSN, CEACAM7, CERS3, CHRM3, CHRNA9, CHST9, CIB3, CIB4, CIBAR2, CLCA2, CLDN6, CMTM5, CNGA2, CNMD, CNTNAP2, CNTNAP4, COL11A2, COL19A1, COL23A1, COL2A1, COL4A6, COL9A1, COL9A2, COL9A3, CPA6, CRCT1, CRISP3, CRISPLD1, CRLF1, CSAG1, CSMD3, CST6, CSTA, CUX2, CXCL17, CYP2B6, CYP2F1, CYP4B1, CYP4F11, CYP4F2, CYP4F22, CYP4F8, CYP4Z1, CYP8B1, DBH, DCAF4L2, DCD, DDX25, DEFB126, DHRS2, DHRS9, DIO1, DISP3, DLGAP1, DMBX1, DMRTC2, DNER, DPEP1, DSG3, ECRG4, EDAR, EDN2, EDN3, EGLN3, ENTPD8, EPGN, EPHA7, EPPIN, EXTL1, EZHIP, FABP1, FAM107A, FAM178B, FAM81B, FBN3, FCN2, FGA, FGF2, FGFBP2, FGG, FNDC7, FOXC2, FOXD3, FTMT, GABRG3, GALNT13, GAS2, GAS2L2, GATA5, GBP6, GCNT3, GDF15, GDPD2, GJD4, GLDN, GLP1R, GPR83, GRIA2, GSDMA, HAND2, HAPLN1, HEPHL1, HGD, HMGCS2, HOXA11, HOXB5, HOXB8, HP, HTN1, HTR2C, IGLL1, IL26, INKA1, IRX1, ITIH6, ITPR2, IYD, KCNJ16, KCNJ3, KCNK3, KCNQ2, KCNT2, KLHDC7A, KLHL34, KLK10, KLK11, KLK14, KLK2, KNDC1, KPRP, KRT1, KRT13, KRT23, KRT6A, KRT6C, KRT75, KRTAP2-3, LBP, LEMD1, LGALS12, LGALS7, LGALS9B, LGR5, LHX5, LIPF, LIX1, LOXL4, LRFN2, LRRN4, LRTM2, LY6D, LYZL2, MAB21L3, MAP2, MATN4, MELTF, MFGE8, MGAM2, MIA, MOGAT2, MSMB, MUC13, MUC16, MUC2, MUC21, MUC6, MUCL1, MYO18B, MZB1, NCAM1, NCAN, NCBP2L, NCMAP, NDST3, NKX3-2, NOTUM, NPBWR1, NPR3, NPTX2, NTRK3, NXPH1, ODAM, ORM1, OTOR, PADI1, PADI3, PADI4, PAEP, PAGE1, PAH, PAX1, PAX2, PAX9, PCARE, PCBP3, PCDH11X, PCDHB3, PCDHGB4, PDIA2, PGC, PGF, PGLYRP2, PI3, PIP, PIRT, PLA2G2C, PLA2G2F, PLA2G4D, PLA2G4E, PLA2G4F, PLIN5, PLK5, PMP2, PNLIPRP3, POLR2F, POU3F1, PPARGC1A, PPP4R4, PRB1, PRB4, PRH1, PRKCA, PROKR1, PROKR2, PRR20G, PRSS12, PRSS21, PRTN3, PTHLH, PTPRZ1, PTX3, QPCT, RAD21L1, RDH16, REEP6, REG1A, RFLNA, RFPL4B, RGPD2, RGS7BP, RIC3, RIIAD1, RLBP1, RND1, ROPN1B, RRAD, RXFP4, RYR3, S100A12, S100A7, S100A7A, S100A8, S100A9, S100B, SBSN, SCG3, SCGB3A2, SCUBE3, SDR9C7, SEMA3D, SERPINA10, SERPINA5, SERPINB10, SERPINB13, SERPINB2, SERPINB3, SERPINB4, SERPINB7, SFRP5, SFTPC, SHC4, SHISAL1, SLC13A5, SLC23A1, SLC26A2, SLC30A8, SLC34A1, SLC35F3, SLC38A8, SLC44A5, SLC5A12, SLC5A5, SLC60A1, SLC6A20, SLC7A13, SLITRK1, SMIM31, SMR3B, SNCB, SNCG, SNORC, SORCS1, SOSTDC1, SOX21, SOX5, SOX6, SOX8, SP6, SPINK5, SPINK8, SPMIP2, SPRR1B, SPRR4, SSUH2, SSX1, SULT2B1, SYNM, SYT4, TBR1, TCHHL1, TCP11, TDO2, TDRD12, TEX101, TFF3, TGFBI, TGM4, TH, THRSP, TIMP4, TMC5, TMEM213, TMEM238L, TMEM40, TMPRSS11E, TMPRSS4, TMPRSS5, TNFRSF11B, TNFRSF17, TNNC1, TP63, TPPP2, TRHDE, TRIM55, TRIM63, TRPM8, TRPV4, TSPAN1, TTYH1, TUNAR, UGT1A7, UGT2B11, UGT2B28, UNC80, UPK1A, VAV3, VIL1, WFDC12, WFDC5, WFDC6, WIF1, WNT7A, WSCD1, WT1, XAGE2, XKR4, XYLT1, ZBED2, ZBTB20, ZG16, ZNF177, ZNF521, ZNF560, ZP1, ZP2, ZP4
Column: 41598_2024_51947_MOESM5_ESM.xlsx-Supplementary_Table_4_Venn_428-Unnamed_2

Paper: PMC10794186 (part 1 of 2)
